Paper: PMC4996380
Gene lists read by software from the paper's tables and supplementary files (Rummagene). Names were converted to human gene symbols, whatever the organism studied; row order is not kept.

Column: microarrays-04-00407-s001.xlsx-Sheet1-Genes_disrupted_by_breakpoints
Caption: greater frequency in familial breast cancer cases; however, none have been replicated between studies (**Supplementary Table S1**)  Click here for additional data file
Genes (120): RBFOX1, FGF12, PIK3R5, MAGEA9, PPP1R16A, SYNE2, STRN, ACOX1, TMEM223, ASAP2, PCDHA11, BLM, DCLRE1C, KYNU, B2M, DIP2A, TXNDC8, SPINT4, AADACL3, POU2F3, RLN2, EDA, ERBB4, CYP2C19, PCNT, PALM2AKAP2, SEMA4B, MARCHF6, EPHA3, FOCAD, PLEKHJ1, BACH1, ACTRT1, CEMIP2, ST6GALNAC5, TMEM179B, TRIM69, ANKS1B, TXN, TLCD5, ADGRV1, MAGEA8, NXF1, KLHL1, TSPYL6, G0S2, NAMPT, DAB2IP, KIF26B, GNG2, SVEP1, ERVV-2, MRM2, TMEM164, PCDHA12, EIF4G3, NBN, BLTP3B, ITGA9, TRAPPC9, NALF2, ESR2, TAGAP, PCDH9, SHCBP1, PCDHA13, PUDP, TAF6L, DSCAM, VCX, CCDC150, PCSK6, CXCL8, WWOX, VPS13D, LAMB3, NXPH1, ARHGAP39, POLR2G, VPS35, ACYP2, MAP3K7CL, C21orf58, AGO2, LRRFIP1, KCNH8, HMGCLL1, HSFX1, WDR75, FHIP1A, YBEY, HECW2, PIGK, CUBN, STS, INSL6, ARHGEF12, VAV3, KCNIP4, C9orf152, INSL4, CNTN4, DOT1L, GRIK1, EYS, TEN1, TRPM3, FGGY, PNPLA4, PBDC1, ST6GALNAC3, CDH13, ARHGAP15, IMMP2L, CSMD1, MAD1L1, LIMS1, GGTA1, CDK3, MEP1B
